Gene lists read by software from the paper's tables and supplementary files (Rummagene). Names were converted to human gene symbols, whatever the organism studied; row order is not kept.

Genes (6): RPS17 RPS20 RPS21 RPS23 RPS25 RPS5
Column: ANIE-64-e202412606-s001.pdf-37-No

Genes (12): FAU RPS15 RPS16 RPS17 RPS18 RPS19 RPS20 RPS21 RPS23 RPS25 RPS26 RPS29
Column: ANIE-64-e202412606-s001.pdf-38-No

Paper: PMC11833277
